Paper: PMC3990714
Gene lists read by software from the paper's tables and supplementary files (Rummagene). Names were converted to human gene symbols, whatever the organism studied; row order is not kept.

Column: ppat.1004038.pdf-2-Protein
Genes (27): IL7 GPX1 FLT1 FBLN1 FURIN IGFBP1 LBP AGT BPGM SERPINA3 SLC12A3 CSF1 LCP1 VCAM1 HABP2 ADA MMP2 VWF CD14 CRP ADM CA3 NEFM CCL5 EPB41L2 TNFRSF1B F10

Column: ppat.1004038.pdf-3-Protein
Genes (12): SEC24C TIPIN GARIN1A MYO15A DNPEP DAPK1 MSRB1 HAP1 CEBPA ADSS1 CCDC102A EEF2

Column: ppat.1004038.s001.pdf-9-Unnamed_0
Caption: technical quality of the data in independent analyses (Methods S1 and Fig. S1C in **Text S1**)  Supplementary Information. An extensive set of supplementary material is available with detailed descriptions and visualizations of the data and the identified proteins of interest with ten figures, four tables and methods.(PDF)  Click here for additional data file
Genes (58): BPGM CAMP BASP1 C8A C9 CCL18 ALB ADM ACE2 ABCB7 A2M APOL5 APP C3 ARSB CCL1 CCL17 B2M ACTN2 AXL EFCAB13 ANGPT1 C6 CCL11 BCL6 BMP2 AHSG AZGP1 CCL14 C1S BDNF AMBP APOL1 C8B A1BG BMP1 C5 C7 CCL16 BMP3 ARG2 ANXA13 CCL15 ANG AK5 ASL BMP7 ADA CA2 CA3 BCHE APOA1 ANXA5 AGL AGT C4BPA ATRN APOF

Column: ppat.1004038.s001.pdf-10-CCL19
Genes (64): CCL5 CXCL16 CCL22 F2 F12 CD8B F7 CCL23 CRP CD59 CFI CCL24 F3 CPB2 CXCL10 CNDP1 ENG FGB CCL27 CDH6 CD44 CD55 CD9 CLCF1 F5 CSF2 EPO CD33 CD40 CCL28 F9 F8 CXCL6 CSF1 CP CDH16 COL18A1 CPN2 CNTF EDN3 EPOR F11 EDN1 EPB41L2 CFB CSF3 EGFR FBLN1 FGG ELANE CXCL11 CKB CDH5 CD14 F13A1 CD27 CCL7 CD5L CD40LG CPN1 CCL8 F13B CDH12 F10

Column: ppat.1004038.s001.pdf-11-FIGF
Genes (62): IFNL1 ITGB3 G6PD IL3 IL23A IFNG ITGA3 HRG IL2RA HABP2 ITGA2B GPX1 ITGA6 HIF1A HMOX2 KNG1 IL17F IL6R GPT ITGAE ICAM1 IL7 IL16 ITIH5 HSPG2 LCN2 ITGAV FSTL3 IL18 FLT1 FKBP5 GAL ITGA5 IL24 ITIH6 ITIH1 IL1A IL12B IL22 JCHAIN HGF GDF5 IL17A IL4 GC KLKB1 IGFBP1 IL20 HIF1AN HJV IL1B HMOX1 IL12A CXCL8 FURIN IFNB1 LBP FN1 GP1BA IL11 IL19 HIF3A

Column: ppat.1004038.s001.pdf-12-LCP1
Genes (61): MIF POMC PTGDS SEBOX MASP1 PLAU SDC1 MMP7 NOS1 NRP1 PROC NCAM1 MPO MSTN SERPINA1 MMP13 PAFAH1B3 MMP1 S100B NAIP LEP CTSD POSTN NTF3 RELN PROZ SELP NCAM2 PROS1 MGP LIF MMP8 NGF MCAM NOS2 S100A4 PDGFB REN RBP4 PAFAH1B1 PIGR PLG MMP3 NEFM S100A9 S100A1 MPL PLA2G1B S100A8 PLAT OSM PPBP NOS3 MASP2 MBL2 MMP2 LRG1 PDGFA SAA4 MMP9 MB

Column: ppat.1004038.s001.pdf-13-SERPINA3
Genes (35): TLR9 TFR2 VEGFB SOD1 TIE1 SERPINF1 SERPINC1 SERPINF2 TFPI TNFRSF8 TGFB2 SERPINE2 TIMP2 TIMP3 TFRC TF SPP1 SERPINE1 SERPINA6 THPO VWF UTS2 TNFAIP1 SERPINA3 VCAM1 TNFRSF1A TNFRSF1B TGFB3 TTR SLC12A3 TGFBI SLC40A1 TGFA TNFSF11 TNFSF13B
